Paper: PMC12663557
Gene lists read by software from the paper's tables and supplementary files (Rummagene). Names were converted to human gene symbols, whatever the organism studied; row order is not kept.

Column: 41598_2025_27019_MOESM4_ESM.xls-Supplementary_Table_3-GeneID
Genes (14): ACADVL, ADCK2, ALDH6A1, ARMCX2, BAX, BCAT2, CAT, EPHX2, GRPEL2, HIGD2A, NSUN3, PREPL, SLC25A12, SPATA20
